Source: Rummagene, which extracts columns of genes from supplementary tables. Genes are given as human symbols even where the study used another organism, and not in the table's order.

Genes (12): FAS, FASLG, FASN, GBA1, GC, IL10, IL6, PTPN22, STAT3, TNFRSF11B, TP53, VEGFA
Column: JIR2022-7455494.nxml--Gene_name
Caption: also calculated the following values for each node using the NetworkAnalyzer tool in Cytoscape (**Table 4**)  Topological analysis of SSd-HT target networkIL6IL10FASTP53VEGFASTAT3FASLGGBAFASNTNFRSF11BPTPN22

Genes (11): FAS, FASLG, FASN, GBA1, IL10, IL6, PTPN22, STAT3, TNFRSF11B, TP53, VEGFA
Column: JIR2022-7455494.nxml--Target_name

Paper: PMC9666046
